Paper: PMC12748413
Source: Rummagene, which extracts columns of genes from supplementary tables. Genes are given as human symbols even where the study used another organism, and not in the table's order.

Column: 12672_2025_Article_4150.nxml-Table_1-GENE
Genes (14): ATM, BARD1, BRCA1, BRCA2, BRIP1, CDK12, CHEK1, CHEK2, FANCL, PALB2, PPP2R2A, RAD51B, RAD51C, RAD51D

Column: 12672_2025_4150_MOESM4_ESM.pdf-0-19_30_9_1; 12672_2025_4150_MOESM4_ESM.pdf-1-19_30_9_1
Genes (10): ABL1, BTG2, CDC73, IKBKE, MDM4, NOTCH1, PRKAR1A, RPTOR, SOX9, TSC1

Column: 12672_2025_4150_MOESM4_ESM.pdf-0-Unnamed_2; 12672_2025_4150_MOESM4_ESM.pdf-1-Unnamed_2
Genes (9): AR, BTG2, CCND1, FGF19, FGF3, FGF4, MDM4, MYC, PIK3C2B

Column: 12672_2025_4150_MOESM4_ESM.pdf-0-Unnamed_3; 12672_2025_4150_MOESM4_ESM.pdf-1-Unnamed_3
Genes (12): APC, AR, AXIN1, CDKN1B, FGF10, GNAS, MAP3K1, MYC, NBN, RAD21, SNCAIP, SYK

Column: 12672_2025_4150_MOESM4_ESM.pdf-0-Unnamed_4
Genes (5): AR, ATR, FUBP1, PIK3CA, TP53

Column: 12672_2025_4150_MOESM4_ESM.pdf-3-Specimen_site
Genes (5): AR, BRCA2, NBN, PTEN, RAD21

Column: 12672_2025_4150_MOESM4_ESM.pdf-3-Specimen_site_3
Genes (5): APC, EED, EMSY, NBN, RAD21

Column: 12672_2025_4150_MOESM4_ESM.pdf-3-Specimen_site_4
Genes (5): AR, IKZF1, PIK3CB, PTEN, RET

Column: 12672_2025_4150_MOESM4_ESM.pdf-3-Specimen_site_5
Genes (5): AR, GSK3B, LYN, MYC, PIK3CB

Column: 12672_2025_4150_MOESM5_ESM.xlsx-Table_S3_FoundationOne_results-GENE
Genes (268): ABL1, ACVR1B, AKT1, AKT2, AKT3, ALK, ALOX12B, AMER1, APC, AR, ARAF, ARFRP1, ARID1A, ASXL1, ATM, ATR, ATRX, AURKA, AURKB, AXIN1, AXL, BARD1, BCL2, BCL2L1, BCL6, BCOR, BRAF, BRCA1, BRCA2, BRD4, BRIP1, BTG2, BTK, CALR, CARD11, CASP8, CBL, CCND1, CCND3, CCNE1, CD22, CD274, CD79A, CDC73, CDH1, CDK12, CDK4, CDK8, CDKN1A, CDKN1B, CDKN2A, CDKN2B, CHEK1, CHEK2, CIC, CREBBP, CSF3R, CTCF, CTNNA1, CTNNB1, CUL3, CUL4A, DDR1, DDR2, DICER1, DIS3, DNMT3A, DOT1L, EED, EGFR, EMSY, EP300, EPHA3, EPHB1, EPHB4, ERBB2, ERBB3, ERBB4, ERCC4, ERG, ERRFI1, ESR1, EZH2, FANCA, FANCC, FANCL, FAS, FBXW7, FGF10, FGF14, FGF19, FGF23, FGF3, FGF4, FGFR1, FGFR2, FGFR3, FGFR4, FH, FLCN, FLT1, FLT3, FOXL2, FUBP1, GABRA6, GATA3, GATA4, GATA6, GID4, GNA13, GNAQ, GNAS, GRM3, GSK3B, H3-3A, HDAC1, HGF, HNF1A, HRAS, HSD3B1, ID3, IDH1, IGF1R, IKBKE, IKZF1, IRF4, IRS2, JAK1, JAK2, JAK3, KDM5A, KDM5C, KDM6A, KDR, KEAP1, KEL, KIT, KLHL6, KMT2A, KRAS, LTK, LYN, MAF, MAP2K2, MAP2K4, MAP3K1, MAP3K13, MCL1, MDM2, MDM4, MED12, MERTK, MET, MITF, MKNK1, MLH1, MPL, MRE11, MSH2, MSH3, MSH6, MST1R, MTAP, MTOR, MUTYH, MYC, MYCL, MYCN, MYD88, NBN, NF1, NF2, NFE2L2, NKX2-1, NOTCH1, NOTCH2, NOTCH3, NOTCH4, NPM1, NRAS, NSD2, NSD3, NTRK1, NTRK2, NTRK3, P2RY8, PALB2, PARP1, PARP3, PAX5, PBRM1, PDCD1, PDGFRA, PDGFRB, PDK1, PIK3C2B, PIK3CA, PIK3CB, PIK3R1, PMS2, POLD1, POLE, PPARG, PPP2R1A, PPP2R2A, PRDM1, PRKAR1A, PRKCI, PRKN, PTCH1, PTEN, PTPN11, PTPRO, RAC1, RAD21, RAD51, RAD51C, RAD51D, RAD52, RAF1, RARA, RB1, RBM10, REL, RET, RICTOR, RNF43, ROS1, RPTOR, SDHA, SDHB, SDHC, SETD2, SF3B1, SMAD2, SMAD4, SMARCA4, SMO, SNCAIP, SOCS1, SOX2, SOX9, SPEN, SPOP, SRC, STAG2, STK11, SUFU, SYK, TBX3, TEK, TENT5C, TET2, TGFBR2, TIPARP, TMPRSS2, TNFAIP3, TNFRSF14, TP53, TSC1, TSC2, TYRO3, VEGFA, VHL, ZEB2, ZNF217, ZNF703, ZRSR2

Column: 12672_2025_4150_MOESM5_ESM.xlsx-Table_S3_FoundationOne_results-REARR-GENE1
Genes (80): ABL1, ACVR1B, ALK, ALOX12B, APC, AR, AURKA, BCL2L1, BCOR, BRAF, BRCA1, BRD4, CBL, CDK12, CDK4, CDK8, CREBBP, CTNNA1, EED, EPHA3, EPHB1, ERCC4, EZH2, FAS, FH, FLT1, FUBP1, GABRA6, GNA13, GNAQ, GNAS, GSK3B, HDAC1, IDH1, IKZF1, KDM5A, KDM6A, KMT2A, KRAS, MAP2K4, MAP3K13, MCL1, MDM2, MDM4, MRE11, MSH2, MTAP, NFE2L2, NPM1, NRAS, NSD2, NTRK2, NTRK3, PARP1, PDGFRA, PDK1, PIK3R1, PPP2R2A, PRDM1, PRKAR1A, PRKCI, PTPN11, RAC1, RAD21, RAD51, RAD52, RAF1, RARA, RET, ROS1, SDHB, SPOP, TET2, TIPARP, TMPRSS2, TNFAIP3, TP53, TSC1, TSC2, VHL

Column: 12672_2025_4150_MOESM5_ESM.xlsx-Table_S3_FoundationOne_results-REARR-GENE2
Genes (73): ABL2, ACVR1C, ADAMTS6, AK8, AMACR, AP1M1, APC, ARG2, BBS9, BRAF, BTBD8, CBL, CBLB, CCDC93, CDK13, CPNE4, CRAMP1, CSPP1, CTNNA2, EP300, EPHA4, EPHA5, EPHA6, EPHA7, EPHB2, EPHB4, ERCC4, ERG, ETV1, ETV4, FUBP3, GABRA4, GNA14, GNAL, IKZF3, KDM5B, KMT2A, KMT2C, KMT5B, KRAS, LRP2, MAP3K12, MARK1, MGA, NRXN1, NTRK3, NXPE4, OIT3, P3H2, PDCD7, PDGFRA, PDK3, PDK4, PLCE1, POLN, PRKCZ, RAD21L1, RNF212, ROS1, RRAS2, RUNX1, SLC35F3, SPOPL, TBCK, TMPRSS2, TNFAIP3, TRANK1, UBE2D4, UBXN2B, UTY, VHLL, VWA2, ZNF609

Column: 12672_2025_4150_MOESM5_ESM.xlsx-Table_S4_top_short_variants-gene
Genes (240): ABL1, ACVR1B, AKT1, AKT2, AKT3, ALK, ALOX12B, AMER1, APC, AR, ARID1A, ASXL1, ATM, ATR, ATRX, AURKA, AURKB, AXIN1, AXL, BARD1, BCL2, BCOR, BRAF, BRCA1, BRCA2, BRD4, BRIP1, BTK, CALR, CARD11, CASP8, CCND3, CCNE1, CD22, CD274, CD79A, CDC73, CDH1, CDK12, CDKN1A, CDKN1B, CDKN2A, CHEK1, CHEK2, CIC, CREBBP, CSF3R, CTCF, CTNNA1, CTNNB1, CUL3, CUL4A, DDR1, DDR2, DICER1, DIS3, DNMT3A, DOT1L, EED, EGFR, EMSY, EP300, EPHA3, EPHB1, EPHB4, ERBB3, ERBB4, ERCC4, ERG, ERRFI1, ESR1, EZH2, FANCA, FANCC, FANCL, FAS, FBXW7, FGF10, FGF14, FGF23, FGF3, FGFR1, FGFR2, FGFR3, FGFR4, FLCN, FLT1, FLT3, FOXL2, FUBP1, GABRA6, GATA3, GATA4, GATA6, GID4, GNA13, GNAQ, GNAS, GRM3, GSK3B, H3-3A, HDAC1, HGF, HNF1A, HRAS, HSD3B1, ID3, IDH1, IGF1R, IKBKE, IKZF1, IRF4, IRS2, JAK1, JAK2, JAK3, KDM5A, KDM5C, KDM6A, KDR, KEAP1, KEL, KIT, KLHL6, KMT2A, KRAS, LTK, LYN, MAF, MAP2K2, MAP2K4, MAP3K1, MAP3K13, MDM4, MED12, MERTK, MET, MITF, MKNK1, MLH1, MPL, MRE11, MSH2, MSH3, MSH6, MST1R, MTOR, MUTYH, MYC, MYCL, MYCN, MYD88, NBN, NF1, NF2, NOTCH1, NOTCH2, NOTCH3, NOTCH4, NPM1, NRAS, NSD2, NSD3, NTRK1, NTRK2, NTRK3, P2RY8, PALB2, PARP1, PARP3, PAX5, PBRM1, PDCD1, PDGFRA, PDGFRB, PDK1, PIK3CA, PIK3CB, PIK3R1, PMS2, POLD1, POLE, PPARG, PPP2R1A, PPP2R2A, PRDM1, PRKCI, PRKN, PTCH1, PTEN, PTPRO, RAD21, RAD51C, RAD51D, RAD52, RAF1, RARA, RB1, RBM10, REL, RICTOR, RNF43, ROS1, RPTOR, SDHA, SDHB, SDHC, SETD2, SF3B1, SMAD2, SMAD4, SMARCA4, SMO, SNCAIP, SOCS1, SOX2, SPEN, SPOP, SRC, STAG2, STK11, SUFU, SYK, TBX3, TEK, TENT5C, TET2, TGFBR2, TNFAIP3, TNFRSF14, TP53, TSC1, TSC2, TYRO3, VEGFA, VHL, ZEB2, ZNF217, ZNF703, ZRSR2

Column: 12672_2025_4150_MOESM5_ESM.xlsx-Table_S5_top_CNA-gene
Genes (97): ABL1, AKT3, APC, AR, ARAF, ARFRP1, ASXL1, ATM, ATR, ATRX, AURKA, AXIN1, BCL2L1, BCL6, BRAF, BRCA2, BTG2, CCND1, CDC73, CDK8, CDKN1B, CDKN2A, CDKN2B, EED, EGFR, EMSY, EPHA3, EPHB1, ERBB2, ERBB4, EZH2, FANCC, FAS, FGF10, FGF14, FGF19, FGF3, FGF4, FGFR1, FUBP1, GATA4, GNAQ, GNAS, GRM3, GSK3B, HGF, IKBKE, IKZF1, IRS2, JAK1, KDM5C, KDM6A, KEL, KLHL6, LYN, MAP3K1, MDM4, MED12, MITF, MSH2, MSH6, MTAP, MYC, NBN, NKX2-1, NOTCH1, NSD3, NTRK2, PIK3C2B, PIK3CA, PIK3CB, PIK3R1, PRKAR1A, PRKCI, PTCH1, PTEN, RAC1, RAD21, RAD52, RB1, RBM10, RET, RICTOR, RPTOR, SDHA, SNCAIP, SOX9, SPEN, SRC, SYK, TBX3, TIPARP, TP53, TSC1, VEGFA, ZNF217, ZNF703
